Paper: PMC10121717
Gene lists read by software from the paper's tables and supplementary files (Rummagene). Names were converted to human gene symbols, whatever the organism studied; row order is not kept.

Column: 41598_2023_Article_33432.nxml--Unnamed_0
Genes (6): CD4, CD8A, FCGR1A, CD14, NCAM1, CD19
